Paper: PMC9188624
Source: Rummagene, which extracts columns of genes from supplementary tables. Genes are given as human symbols even where the study used another organism, and not in the table's order.

Column: 41420_2022_1066_MOESM1_ESM.docx-4-Gene_ID
Caption: designed to silence circRFWD3 without influencing RFWD3 mRNA levels in HNSCC cells (Appendix Fig. **1A, B**)  Appendix file of circRFWD3 with original western blots
Genes (71): MACC1, IL17C, GBP4, ALDH1A3, FYB1, SLURP1, ANGPTL4, TNFAIP2, DHRS3, CYP1A1, PTGES, MMP7, STEAP4, SAA2, MMP1, IL12RB1, ABCC3, ALOXE3, CPT1A, TGFBR3, SLC6A12, KCNN4, EPHA4, SERPINB4, KRT4, EID3, CXCL11, BMP7, LOXL4, BCL2A1, RAET1L, KLK6, CRCT1, ELF3, KRT15, S100A9, SPOCK3, SERPINB3, CAMK2A, STC2, CCL20, EDAR, STS, TMPRSS11A, IGFBP6, PADI3, AMTN, PTPRH, CLDN19, NUPR1, IL1RN, CAVIN2, TMEM52, VCAM1, KCNK3, STRA6, KRT13, RHCG, GPX2, MMP13, CXCL1, SUSD2, GBP6, SPRR3, NGFR, RAPGEF3, IKZF2, FGF19, AIF1L, SERF1B, THBD

Column: 41420_2022_1066_MOESM1_ESM.docx-5-Gene_ID
Caption: designed to silence circRFWD3 without influencing RFWD3 mRNA levels in HNSCC cells (Appendix Fig. **1A, B**)  Appendix file of circRFWD3 with original western blots
Genes (105): MUC2, PIK3CG, SORBS2, PWP2, BCAS1, DMBT1, SLC6A14, PRKAR2B, PTPRH, DNER, CEACAM7, PIGR, MUC5AC, MMP13, ESPN, FCGBP, THBS1, SMIM11, CYP24A1, CACNG6, AKR1C3, ADAM19, COL4A3, KRT14, CYP3A7, CP, C2CD4A, CYP1A1, VNN2, SLC47A2, CHST4, SLURP2, IL6R, AKR1C1, MX2, FLG, IFI27, AKR1B15, NCMAP, PLAT, ST3GAL5, CXCL3, LXN, CYP26B1, GNG7, INPP5D, ATP10B, SOST, CYP3A5, KRT5, ABCA13, TRIML2, SRPX2, HRNR, HES2, SNCAIP, CYP4F11, H4C15, KRT6A, CXCL5, PLAC8, PDZK1IP1, CPA4, TCN1, ESRRG, B4GALNT1, PGCKA1, GPNMB, SUSD2, STRA6, SELENBP1, FJX1, H4C14, OR13A1, CD200R1L, AOC1, TRIM31, SLC12A3, DLX2, SLC44A4, TSPAN8, IL6, ANKRD36C, NRG1, CLCA2, CFH, SPDEF, PRKCG, KRT3, LGI3, AKR1B10, CEACAM5, HPGD, AKR1C2, VGF, LYPD2, ASPG, TXNIP, BPIFB1, MSC, CSF3R, NR5A2, CEACAM6, B3GALT5, YBX2
